Paper: PMC10784549
Source: Rummagene, which extracts columns of genes from supplementary tables. Genes are given as human symbols even where the study used another organism, and not in the table's order.

Column: 41598_2023_Article_50084.nxml--Gene_names
Caption: USA with the following reaction mixture: 5 μL SsoAdvanced™ Universal SYBR® Green Supermix (Bio-Rad), **1**  Primers used in this studyGAPDHSIRT1IkB-αNFk-BIKKαCOX2IL-6TNF-αGCKPEPCKHIF1AKLF7TGFβ1
Genes (8): MT-CO2, SIRT1, KLF7, IL6, PCK2, GCK, HIF1A, GAPDH
